Paper: PMC10951049
Gene lists read by software from the paper's tables and supplementary files (Rummagene). Names were converted to human gene symbols, whatever the organism studied; row order is not kept.

Column: CJP2-10-e12367-s001.pdf-0-ABL1
Genes (41): AKT1 AMER1 ARID1A ASXL2 AURKB BAP1 BCL2L1 BCORL1 BRCA1 BRIP1 CARD11 CCND2 CD79A CDK12 CDKN1B CEBPA CHEK1 CRLF2 CTCF CUL4A DAXX DIS3 DOT1L EIF4E EPHA3 ERBB2 ERCC3 ESR1 EZH2 FANCE FANCM FGF12 FGF4 FGFR3 FLT3 FOXP1 GATA1 GEN1 GNAQ GRM3 H3-5

Column: CJP2-10-e12367-s001.pdf-0-KLF4
Genes (41): KRAS LTK MAP2K1 MAPK1 MDM2 MERTK MKNK1 MSH2 MTAP MYCN NCOA3 NF2 NOTCH1 NRAS NT5C2 NUP93 PAK5 PAX5 PDGFRA PIK3C2B PIK3CD PIM1 PNRC1 PPP2R1A PRKAR1A PTEN PTPRT RAD50 RAD52 RB1 RHEB ROS1 RSPO2 SDHAF2 SF3B1 SLC34A2 SMAD4 SNCAIP SOX9 SRSF2 STAT5B

Column: CJP2-10-e12367-s001.pdf-1-HIST1H2BD
Genes (42): H3-4 H3C8 HOXB13 ID3 IGF1R IL7R INSR JAK1 KDM5A KEL KMT2C LMO1 MAGI2 MAP3K1 MCL1 MEF2B MPL MST1 MYC NAV3 NEGR1 NKX2-1 NOTCH4 NSD2 NTRK2 PAK1 PARP2 PDCD1 PGR PIK3CA PIK3R2 PMS1 PPARG PRDM1 PRKN PTPRO RAC1 RAD51C RARA REL RIT1 RPS6KB2

Column: CJP2-10-e12367-s001.pdf-1-TAF1
Genes (43): ACVR1 ALK ARAF ARID5B ATRX AXL BCL10 BCL6 BMPR1A BRD7 BTK CBL CD274 CDH1 CDK8 CDKN2B CHD2 CREBBP CSMD1 CTNNB1 CYP17A1 DDR2 DNMT3A EGFR EPCAM EPHB1 ERCC1 ERG ETV6 FANCC FANCI FBXW7 FGF23 FGFR1 TENT5C TGFBR1 TNFAIP3 TP63 TSC1 UGT1A1 WRN XRCC3 ZNF217

Column: CJP2-10-e12367-s001.pdf-2-SDC4
Genes (43): ABL2 AKT2 APC ARID1B ATM AXIN1 BARD1 BCL2L11 BIRC3 BRCA2 BTG1 CASP8 CCND3 CD79B CDK4 CDKN1C CENPA CHEK2 CSF1R CTLA4 CXCR4 DCUN1D1 DNAJB1 DPYD EMSY EPHA5 SDHD SH2D1A SMAD2 SMARCD1 SOX17 SPTA1 STAT4 SUFU TCF7L2 TET1 TMEM127 TOP2A TRIM58 TYRO3 VHL XPO1 ZBTB16

Column: CJP2-10-e12367-s001.pdf-2-FLCN
Genes (43): FOXL2 FYN GATA4 GNA11 GREM1 H3-3A H3C12 H3C4 HGF HLA-C HSP90AA1 IFNGR1 IKZF1 INPP4A IRS1 JUN KDR KLHL6 LATS1 LYN MAP2K2 MAPK3 MDM4 MET MLH1 MSH3 MTOR MYD88 NCOR1 NFE2L2 NOTCH2 NRG1 NTHL1 NUTM1 PALB2 PBRM1 PDGFRB PIK3C2G PIK3CG PLCG2 POLD1 PPP2R2A PRKCI

Column: CJP2-10-e12367-s001.pdf-3-ERBB3
Genes (43): ERCC4 ETV4 EZR FANCF FAS FGF14 FGF6 FGFR4 FLT4 FRS2 GATA2 GID4 GNAS GSK3B H3C1 H3C10 HDAC1 HLA-A HRAS IDH1 IGF2 INHA IRF2 JAK2 KDM5C KIT KMT2D LRP1B MALT1 MAP3K13 MDC1 MEN1 MITF MRE11 MST1R MYCL NBN NF1 NKX3-1 NPM1 NSD3 NTRK3 PAK3

Column: CJP2-10-e12367-s001.pdf-3-PTPN11
Genes (42): ACVR1B ALOX12B ARFRP1 ASXL1 AURKA B2M BCL2 BCOR BRAF BRINP3 CALR CCND1 CD74 CDH18 CDKN1A CDKN2C CHD4 CRKL QKI RAD51 RAD54L RBM10 RHOA RPA1 RUNX1 SDHB SGK1 SLIT2 SMARCA4 SOCS1 SPEN STAG2 STK11 TBX3 TGFBR2 TNFRSF14 TRAF2 TSC2 VEGFA WT1 YAP1 ZNF703

Column: CJP2-10-e12367-s001.pdf-4-PARP3
Genes (43): ABRAXAS1 AKT3 AR ARID2 ATR AXIN2 BBC3 BCL2L2 BLM BRD4 CCN6 PDCD1LG2 PHOX2B PIK3CB PIK3R3 PMS2 PPM1D PREX2 PTCH1 PTPRS RAD21 RAD51D RASA1 RET RNF43 RPTOR SDHA SETD2 SHQ1 SMAD3 SMO SOX2 SRC STAT5A SYK TEK TET2 TMPRSS2 TP53 TRPC5 U2AF1 XRCC2 ZBTB2

Column: CJP2-10-e12367-s001.pdf-4-CSMD3
Genes (43): CUL3 CYP2D6 DICER1 DNMT3B EIF1AX EPHA2 EPHB4 ERCC2 ERRFI1 EWSR1 FANCD2 FANCL FGF10 FGF3 FGFR2 FLT1 FOXO1 GABRA6 GATA6 GNA13 GRIN2A H1-2 H3-3B H3C13 H3C6 HNF1A ICOSLG IGF1 IL10 INPP4B IRS2 KAT6A KEAP1 KMT2A LATS2 MAF MAP2K4 MAX MED12 MGA MLH3 MSH6 MUTYH

Column: CJP2-10-e12367-s001.pdf-5-BTG2
Genes (41): CBFB CCNE1 CDC73 CDK6 CDKN2A CHD1 CIC CSF3R CTNNA1 CYLD DDR1 DNMT1 EED EP300 EPHA7 ERBB4 ERCC5 ETV5 FANCA FANCG FAT1 FGF19 FGF7 FH FOXA1 FUBP1 GATA3 GLI1 GPS2 H3C11 H3C2 H3C3 HDAC2 HLA-B HSD3B1 IDH2 IKBKE INHBA IRF4 JAK3 KDM6A

Column: CJP2-10-e12367-s001.pdf-5-MYOD1
Genes (41): NCOR2 NFKBIA NOTCH3 NSD1 NTRK1 P2RY8 PARP1 PCDH11X PDK1 PIK3C3 PIK3R1 PLK2 POLE PPP6C PRKDC PTPRD RAB35 RAD51B RAF1 RECQL4 RICTOR RPS6KA4 RUNX1T1 SDHC SH2B3 SLX4 SMARCB1 SOX10 SPOP STAT3 STK40 TCF3 TERT TIPARP TOP1 TRAF7 TSHR VEGFB XIAP YES1 ZNRF3

Column: CJP2-10-e12367-s001.pdf-10-Hugo_Symbol
Genes (42): AR ARID1A BARD1 BRAF BRCA1 CARD11 CBL CDH1 CDKN2A CUL3 ERBB2 FANCD2 FLT3 GATA2 GATA3 GRM3 H1-2 IRS1 JAK1 JAK2 KEAP1 KMT2A KMT2D LRP1B LYN MAGI2 MAP3K1 MSH2 NF2 NOTCH1 NOTCH3 NRAS PALB2 RAD54L RBM10 RECQL4 SDHA SDHAF2 SDHB SDHC SMARCA4 TP53

Column: CJP2-10-e12367-s001.pdf-11-MSH3
Genes (44): ABL2 AKT1 APC ATM ATRX BAP1 BLM BRCA2 CCND1 CDK12 CDKN1B CHD4 CHEK2 CREBBP CRLF2 CTCF DICER1 EED EGFR EMSY EP300 ESR1 EWSR1 FANCA FANCI FGFR1 FGFR2 FLCN FOXA1 GNAS GRIN2A H2BC5 HGF MLH1 PIK3CA PRKDC PTEN RB1 RET ROS1 RUNX1T1 SF3B1 SMAD4 SOX9

Column: CJP2-10-e12367-s001.pdf-12-HIST1H3I
Genes (26): KDM6A KIT LATS2 MAP2K4 MET MSH6 NF1 NFE2L2 NOTCH2 NTHL1 PARP1 PDGFRA PIK3R2 PMS2 POLE PREX2 PTCH1 PTPRD RARA SMAD3 SPTA1 TBX3 TERT TGFBR2 TOP2A TSC2
